Source: Rummagene, which extracts columns of genes from supplementary tables. Genes are given as human symbols even where the study used another organism, and not in the table's order.

Genes (9): MAX NF1 RET SDHA SDHAF2 SDHC SDHD TMEM127 VHL
Column: oncotarget-10-5919.nxml--Gene
Caption: 25% cases harbored underlying germline mutations. The underlying genes and mutations are detailed in **Table 5**  Germline mutations in patients with PCC, abdominal PGL and head and neck PGLUnilateral PCCNF1SDHAF2VHLMAXSDHBAbdominal PGLSDHCTMEM127Unilateral H/N PGLSDHD

Paper: PMC6800268
